Paper: PMC10104878 (part 25 of 99)
Source: Rummagene, which extracts columns of genes from supplementary tables. Genes are given as human symbols even where the study used another organism, and not in the table's order.

Column: 41419_2023_5788_MOESM3_ESM.txt--Unnamed_97
Caption: on five independent GBM expression datasets for all the human TFs [33] (Supplementary Table **S2**)  Supplementary Table S2
Genes (909): AP4B1 CBX8 CCT8 GTF3C3 ATAD2B NSMAF GRM4 P2RX3 DARS1 AP1AR RP1L1 SMO MICA BPNT2 DNAJC27 ZNF843 COQ2 NCOR1 PDE4DIP ZNFX1 CYP51A1 ARID4A PLXNB1 CABP5 ZNF771 TMEM190 NEK9 PDCL RHBDL1 REN FMR1 CEP68 AWAT1 FUS ZFYVE26 DRP2 HMGXB4 PANX1 PRELID3B ANKRD13C PRSS8 VARS1 RNPEPL1 RIPPLY2 SLAIN1 MMP17 ZNF175 SAG NRXN1 AURKA C18orf21 GPA33 PAICS ZC3H3 PRR7 SIGLEC9 JDP2 TLX1 SLC16A9 PIK3R3 ASB9 HEXB SETD5 SETBP1 AKR1C4 LSM14A SCRN1 MAGEC2 AKAP8 CLCN5 ZNF682 BIN2 HDHD5 FLT4 ANKRD12 EPHA1 CDK5R1 EGLN1 DEK FIGNL1 ST8SIA1 AVPR1A CITED1 TP53I13 COL17A1 ADAM9 KRT14 ACSBG1 CPN1 DUSP12 RBBP6 ADCY7 AIM2 CSK IGHMBP2 OR8S1 LILRB2 SLC30A8 DKK4 NPPB EEF1A2 CCNP SGIP1 HSF4 MAST2 POLR2G MUCL3 SHOX2 TANC2 ADAT3 FHDC1 FAM91A1 ZCCHC10 SUSD5 XIAP MELK NFATC2 SRRM1 SNRPD3 STX19 BLK CBLC SLC27A3 ANGPTL4 CRY2 CEACAM4 POU2F3 YWHAQ REEP4 FAM163A AP1S1 EIF1 NMRK2 PRKACA CCDC14 TNC USP10 VTI1B SAE1 WNT2B GOT2 DCC TLN1 SPECC1 RBP4 MVP NAA15 ATP9A COA5 S100A11 ZNF664 RAD51AP1 FNDC8 SLC25A34 ZNF764 GAD2 ZNF22 ANAPC2 ZNF624 FKBPL ARHGAP17 ZNF34 PCGF2 GNRH2 SMAD4 FAM110B LRRC41 TRIM31 XPO5 RCOR1 SPRY2 CHD1 SNRNP48 IKZF5 PRB1 CFAP410 P2RX1 TSLIG1 LY96 MOB4 GRIP1 ZNF343 CKAP4 PLEKHG2 TSPAN10 ZCCHC9 BNIP2 MSL1 ADPRHL1 TARS3 RIOK3 NOD2 MGAT2 PLXNA4 HOXB1 FAM120A PECAM1 BIRC5 RBM42 GPR4 EYA3 UBXN1 PHB2 PRR12 SLC34A2 NECAP2 POSTN TBX1 ERF RASGRF2 ZBTB17 UST C3orf70 UGT3A1 MATR3 RAB40C SPAG11B HMGN4 PLXND1 MLLT10 RPL7L1 S100A6 GSE1 LALBA PRKD1 PABIR3 PML OR4D6 TBC1D2 FUT3 HAVCR1 HLTF GPR137 ZNF184 SUDS3 CEP95 C8B KCNE3 CSNK1D ARF1 LEPROTL1 PLXNA2 NPY1R AQP6 RREB1 H3C3 CSNK1G3 ACYP2 MAGI1 DUSP8 BRIP1 LRCH1 NUDT10 MUC5AC JTB ANAPC1 ATRN AGMAT NCOA6 WNT3A BBOX1 EP400 NFXL1 PCM1 RUNDC3A COX6B2 ZNF680 DRD1 FGF4 TOP2B ANO8 C2orf42 DHFR2 TP53INP1 TRIM28 FLNA ZNF787 BDP1 ATF7IP2 WAS GRIN1 PACRG TRIM33 LAMB3 METTL16 SMPDL3B ZNF594 LGSN ANKRD50 SCAND3 NOP14 RPL28 TSSC4 MINK1 PAF1 EFCC1 ACKR1 ALLC LCP1 HNRNPH3 SMG1 FILIP1L TDRD3 CHD7 FOXE3 RMND1 SLC28A1 KIRREL1 NCOR2 ATP13A2 EIF2A LEF1 FOSL2 RBM25 IRF2BP2 PTPRK SEMA6C PCDHB9 ZNF608 NPLOC4 SYNE4 RANBP10 PRSS22 ANP32A EPB41L4A ADTRP SLC26A1 ATXN2 LTA4H PLPP3 ALPI PDHX TAF2 WDR19 LYLDT1 MBNL1 ZNF579 ADRB3 PAK5 EOGT ACLY SCRIB E2F2 DLG1 FANCE DDX20 RABAC1 IQSEC1 HCFC1 NMNAT3 MTRF1 METTL27 MRPL57 TRIP13 ZNF337 SLC10A1 PAPOLA NPAS1 NUP50 TPP1 FZD3 CLDN7 HLA-A IL5RA IKBIP PIERCE1 GUCA1B PLEKHG3 MRPL36 SLC6A9 TUBB6 KRT35 FAM3D RIF1 TCP1 PAX7 CHRNB2 NINJ2 PADI3 GRB14 RPL26L1 LILRB4 LIMK2 FMO1 SEC14L1 CHD4 MSL3 PAPOLG CLIP1 SIAH1 ADNP2 HRH4 NDST4 RSBN1 NIFK CASR PFAS PLEKHH2 ZNF428 CTLA4 CBX7 MCM3AP MIB1 PPARGC1A GNAT2 PAX1 KLHDC10 GYPB TNFRSF18 HSPG2 NOC3L C18orf54 FOXN3 MORN1 TENT4B ADRA1D DUSP7 TOMM70 SLC66A3 FUT6 ZNF445 GPR21 ENAH KLHL28 TMEM86B CA12 KDM1A NANS PLEKHA7 RAB5C ZNF345 ZNF816 UBR1 ESPL1 MIEF1 LAMC1 RHPN2 TSR3 ZNF227 PCDHGB3 DNASE1L1 SERPINB13 SLC39A6 IKBKE KHDC4 ENKUR UNC13D SUMO3 KRT76 MARK4 BCL2L14 MTHFSD CCNG1 PIM1 IGFBP4 ZBTB39 RBM5 CABIN1 ESS2 MCM7 PCGF1 CLDN1 APBA2 RBMXL2 AQP2 ZNF217 EPPK1 CDX2 NFIB AFAP1L1 CLTB SCAPER CEACAM3 NLGN1 ZNF91 NPHS2 RHOBTB3 NCOA7 ZNF385B SF3B2 TMED2 CSNK1G1 ACTL7B GMEB2 ZNF318 ADAM15 BORCS6 ZNF26 NHLH2 FGFR3 USP47 EDRF1 CCR1 TCERG1 CETP TEC DSE PRR5 IL18BP MPL EN1 FGFR4 ASAP3 HSDL1 NCAN SERPINA4 MRPL22 MSL2 TEKTL1 C2CD5 NELFE VDAC3 TMEM115 CTCF ZNF746 CRYAA PTCD1 SMC3 KREMEN2 GPBAR1 SLTM ANGEL2 EML2 MYO1G ZNF229 VCPIP1 ATP8B3 MCHR1 KLHDC3 ZNF333 TRAM1L1 SETD4 TUBB USF2 AMPD3 ZNF280B HS3ST3A1 HHLA1 NSUN7 C2orf72 TMEM132D ZNF257 TGS1 ZFHX2 GRID1 ZNF577 GLG1 MTA2 APBB3 PTBP3 PRSS33 PPDPF PURG LUZP4 ZNF253 ICE1 CORO2B FUT1 KIDINS220 ZNF202 RB1 SBK1 STING1 SAAL1 ANKRD1 DMTF1 MCM6 ZNF106 CPA2 ZNF358 TMEM106A EVA1C XBP1 FOXJ3 COQ5 ASIC2 CDCA8 ADRA2B REV3L ZZZ3 RPL39 FOXL1 HSF2 H1-6 C1QB CCN6 MUC13 TBX2 NHLH1 BNIPL SIGMAR1 VMAC TRIB2 CACNA1A A4GALT SIRPG MUC2 GABRQ ITGAM FPGT UBXN7 DNAJB14 SLC34A3 RPL38 HAUS8 COL9A1 UTP20 SH3KBP1 SCAP DTNA HCRTR2 GML DOHH AVPR2 ADAM28 CCDC80 PRKDC ZNF618 EFNA4 TP63 KRT34 PILRB VASN CAMSAP2 SCNN1A CLDN18 ARMCX2 DOK3 XAB2 ESRP1 SP3 FGF8 ZSWIM3 BNIP3L MYH11 MMS19 GPR6 CCDC77 ASB3 SF3A2 SLC9A6 KRTAP4-4 MUC12 SLC6A1 EPRS1 GAB1 SMC5 FOXN4 DCAF7 KLHL1 ZNF300 CREB5 SPMIP8 SYT9 FERRY3 PSD3 TRIM3 RAB33B CBY1 ZNF711 ISL2 LBR MLLT11 EHD1 NCR2 TRIM23 CYP1A1 DVL3 POU6F1 TAF4 UTP14C DCAF12 FUT2 CCT7 ZBTB7C SMARCD2 KIF14 TRMT61A NOS1 TBX5 UROS PLIN3 ZNF391 NUP43 PPTC7 MMD2 ZNF551 EYA2 CDYL ZNF587 MKLN1 HTT GPX2 SLC39A7 EIF3M TFCP2 GP2 PRODH2 FOXH1 OR51I1 MYOZ3 COMMD3 ZNF512B IWS1 CCDC146 RIC8B DUSP26 PRPF38B KHDRBS1 RCOR2 COLQ NTAN1 ZDHHC14 SPATA16 NDOR1 CUL7 AXIN1 GBE1 ZNF692 UXT SULT2A1 ZNF141 ZNF248 VPS54 FOXI1 GABRG2 DLX1 ATXN3L DGKB ESRRB TMEM74 MAS1L ADIRF FAM162A CHCHD3 MARCKSL1 ATP2A2 ZNF416 CAPG BAZ2A NEDD4L SLC16A10 LRP4 FUOM CREB3L1 GREB1 NME7 FOXN1 USP3 CC2D1B PGAP6 CXCR5 PRKCB POLG2 DUS2 HOXA7 TMED4 C2CD4B ZNF133 HTATSF1 ZNF599 PARP2 BASP1 SEC31B NUP54 ZNF264 EIF4G3 PTGS1 SATB1 IFIT5 EPS8L2 EID2 FOXO4 GFRA3 GNG4 STK35 IRF3 HAAO DORIP1 TBL2 ZCCHC18 PHF6 ADGRG3 ANKEF1 ELAPOR1 ZCCHC14 KDELR1 HLA-B CACYBP CRTC1 CAP2 EPHX3 ABCG5 MYBL2 PPP1R10 CELF3 PTPN13 VAMP8 CRYGC MED12 DNTTIP2 RASSF7 DPF1 DPP7 ZNF454 NKAIN1 ZNF136 TULP4 ABRAXAS2 HAUS5 ISCA1 CTBP2 SUPT6H MOGAT2 FKBP6 ADGRB3 BRCA2 CTDP1 CAMK4 KLHL14 PHF3 EPB41 CSNK1G2 MAMDC4 DCPH1 ALB SLC38A10 GABBR1 TRIML2 F10 GFRA4 HEMK1 TAF3 TFF2 TRA2B G6PC1 KCNH4 CLEC4M ZNF148 AICDA ACTL7A DAZ2 DDX6 CCDC197 IGFBP7 POU5F1B C4orf46 FRG1 KDF1 HDGFL1 ZNF281 PLA2G12A MTA1 OLFM3 RARB ZNF703 AIPL1 BCL2L12 RAB3IP IRF4 DRD2 SEC24A TMEM154 PER1 GCH1 THOC2 LPAR3 ARHGAP42 ARPP21 BTNL3 C10orf88 TRAPPC2 P2RY2 RPP38 CST1 CYP2A6 CEACAM21 SIM1 TOX3 ZNF875 CD209 MBP NID2 MAGEE1 RBMX OTUD3 FXYD6 KLHL42 LGI1 EPN1 PRPSAP1 BLID DUS3L TRIM56 ARMC6 KLK2 CKM PEPD FASTKD2 ZNF473 ABCD1 RPS21 FRMPD1 CHMP1B BTNL2 LTB4R2 KDSR CDC42EP5 ZNF627

Column: 41419_2023_5788_MOESM3_ESM.txt--Unnamed_98
Caption: on five independent GBM expression datasets for all the human TFs [33] (Supplementary Table **S2**)  Supplementary Table S2
Genes (890): ITGA2B NR1D1 SQOR ETV1 TMEM131 SAE1 SCUBE1 SNAPIN ZNF599 DNAJC24 DBX2 DIS3 MRGPRD BBS10 CREG2 ZNF32 LMBR1L NYAP2 CD2BP2 CHD1 ADRA2B GORASP1 METTL25B CMTM7 SUPT20H UBAP2 HOXA2 HEPACAM RNPC3 MTPAP TMEM71 SPX UBE2O ZNF263 BRD7 MDGA2 ANK2 TRAPPC1 TMBIM6 TCF3 STH PPP1R18 FASTKD1 PSME1 SPINT2 TBL2 STOM SUMO2 FUT7 KIDINS220 GABRA3 MCF2 PROP1 LGALS9 LILRB4 AGBL3 TENT5B ATP6V1B1 RAX2 MAP3K9 RCOR2 VPS4B UBE2G2 CPB2 MISP MPL DPF1 ZNF681 SOX2 STIL TMEM198 TRMT5 UBXN7 PCGF2 APOL4 DES TYR ABL1 UTF1 NCR2 AHSA1 CARD10 DRD2 TGIF1 SCAND1 ZNF34 IQGAP1 CALR RBMXL2 GLUL PLCG1 SPC24 ZNF875 SMARCA5 ARK2C AFF2 SREK1 GIPC1 NOP14 AADAT ZBTB1 ARB2A GRM2 RAD54L2 ZNF559 PMF1 LCOR FAM162A RNF166 BRWD1 ZNF483 DNM3 CPA2 FRMD1 FZD9 TMCC1 AZU1 BEST3 TLCD3B THAP4 ORAI2 RPS27 CEMP1 CTRC SFI1 LMO2 WDCP KRTAP4-7 BBS2 MFSD8 CAPN10 NEU3 PLXDC1 WNK3 CSNK1E SRSF8 ZDHHC18 TTYH3 HMGN1 TMEM174 MSN FREM1 IDI1 OCIAD2 PRDX4 RNF216 GPR65 DDX52 CCR6 CLMP IL1R1 GP9 GTF2B DRD5 CLEC4F SFMBT1 RNF220 SH2B3 MATN1 MYH3 CHD7 ZC3H11A CXCR3 SUMO1 PPP1CC FUBP3 RHAG PFKL GPR50 DEPDC1B POLG2 TRMT6 GPR52 KCTD12 NEK10 EYA1 SCARF2 ALDH3A1 ANKRD9 DLGAP4 OR3A2 ZNF662 IGF2BP3 GARIN4 CNRIP1 SUZ12 ZNF618 ZCCHC7 AHCTF1 LRP5 FARSB GFI1 HUNK PDCD2L FGFBP1 TSGA10IP ITPR3 RAVER1 IFNAR1 FGFR2 HCN4 ABHD17C ECI1 GSC2 AMZ1 CGGBP1 KHSRP ATG10 ENG PARP14 SMAD5 ALDH3B2 UPK3A ZCCHC10 MCAM EIF3B EPHA2 FAM114A2 ARHGEF16 SH3GLB2 TIGD7 KSR1 SLC17A4 ZSCAN16 CFAP45 LIME1 ACP6 F2R SLC6A14 TARS2 PDE9A SDR39U1 GP1BB AURKA CTTNBP2NL EIF1AD CSTA ZNF425 OR4Q3 NFYC SYF2 LPAR3 KLHL14 CSTF3 PARVG SNRNP70 RAPGEF3 PRDM4 CENPH PPP1R16A CCDC69 ACLY ATP1A4 MED21 ARF5 ZNF430 ATCAY MARCO ZNF354A P3H4 RBCK1 E2F5 XKR6 VGLL4 TOB2 PCBP3 TRPV4 AFG2B PROSER2 ADAMTSL3 SRRM1 ELP1 EML5 AQP3 CYGB ZNF253 MKNK1 MXI1 OBI1 SMCHD1 AHNAK UPK2 SALL1 MUC13 KAT6A CEACAM3 ADCY1 POGK HBEGF USP33 YKT6 MYOM3 ZNF45 ADRM1 PRAMEF8 BCCIP HLA-C TMEM97 TXNL4A KPNA1 OLFML1 ZC3H12B PCYOX1 AP2M1 CA7 FTO RTCA NPBWR1 MGA ZNHIT6 GRPEL2 CHRNA4 TCERG1 CYP1B1 RGS14 PCGF3 ARVCF IGF2BP1 TRIM47 DACT3 FLYWCH2 SETX HIVEP1 NF1 MED14 NRL ERC2 GINS3 CBR4 SUDS3 CDSN PKD2 ZNF106 CX3CR1 ANTXR2 PTGER1 ZNF22 EHD1 TDRKH DUOXA2 ITGA11 NFXL1 PAPOLA AIDA ZNF594 SLC1A3 ZNF320 CDK17 SLC34A3 PRSS50 SLC25A27 FYTTD1 MYCT1 PRSS21 YWHAE ZNF100 CBS ATP8B2 TNNT3 SLC16A8 NLE1 ATP2C2 SENP7 GRM4 HEXD LOXL1 DAPK2 ESR1 TRPM5 CELA3B MTURN ACAD10 LILRA2 LDHA SMG1 CRB1 NFAT5 GJA10 DNAJB14 ZNRF4 OSGEPL1 ZFAND3 TSPYL4 ZNF583 COL6A5 EIF5A ZNF621 BSN ADGRG2 ZNF445 RUSF1 MZF1 ELOB VPS50 NASP SLC9A6 MYBBP1A GATA1 ZCCHC4 EPO CST1 CEBPZ KCNB2 PEX16 CTNNA2 PARD6G OCA2 CYP11A1 ESYT1 ZNF213 CNOT4 MLH3 LCE3E MYL1 GTF3C4 TUFM RUVBL2 LCAT ST8SIA5 RUVBL1 TMEM184A RAB24 FOXL2 PRKG1 CCL25 GYPE JMJD1C CRNKL1 USP49 SERPINB4 CDK5RAP1 SGSM1 IFT52 CARM1 CCDC70 FNDC7 H3C8 ZNF416 ADAP1 EIPR1 CHD4 FGF22 ZNF202 CCDC85B SENP5 ZMYND8 ZFP1 CACYBP TMED4 IPCEF1 HNRNPUL1 RANBP2 FUT1 UTS2 TAF4 ADGRG4 ZNF10 CARHSP1 PUS7L FAM131A ZNF175 SLC33A1 RAPGEF4 ALK TNNI1 SIN3A GALR3 MTHFR VAMP4 GDAP1 UBXN4 SOX18 CBFA2T3 DNAJB12 MRPS16 AGTR1 COX20 CAPN5 CPN1 PRICKLE3 CLTB CUTC TOX3 ZNF324 ATP6V0A1 DUSP2 DNAJC28 CSTF2 DRAXIN F3 TSTD2 OSBPL6 NCOR2 TEKTL1 NIPSNAP2 ZNF234 PRCP RSF1 ZNF649 PAICS COIL CABIN1 PIK3CB CEACAM7 ANXA5 SPTBN4 MIPOL1 REG3A MIS12 BBS1 SCN11A SYNPO PHF21B MAGEA11 CDC20 TKTL2 PAQR8 TAGLN2 LAD1 BPTF ZNF157 CLDN18 ZNF615 CSNK2A2 NUDT9 GGA3 RBM5 ZKSCAN7 PPP6R1 CDC25C ARHGEF9 IREB2 NSUN4 ZNF346 VEZF1 TMC8 SALL2 PPP1R1C SNRPE GFRA3 NCAM1 DALRD3 HSPA6 HNRNPDL SH3KBP1 ARMC7 P4HB CYB5R3 EPHX1 OTOP3 MATR3 ANGEL2 ZNF777 CREB5 ZNF701 MYLIP ALDH18A1 SMARCE1 IKBKG XPO7 ZNF684 TMCO2 EFHC2 RORC ZBED8L CREBBP DOCK7 HRG CYP2B6 VDR ARNT2 LHFPL2 SMYD3 INSIG2 CEACAM5 PDE3B COL1A2 CD3G FTCD PRKCH PROM2 RAE1 PARP9 GCM1 CPNE7 RMI1 USP42 ZMYM2 ATP2B1 SASS6 ARL5B NKD2 ZNF485 IRF4 DUSP10 ZBTB44 FBXO46 SRPK1 CRHR2 MUC3B CDC123 BFSP2 CHSY1 HSPA5 DDX42 CLIC1 HNRNPM TMEM132D CRY2 NOD1 CD86 MAP2 LRFN2 IL3RA HSPE1 SMAD9 SH2D3A PCCA ICE2 COL4A6 FUNDC2 LCN12 ECSIT CCDC38 PASD1 CTDP1 DDX59 ZKSCAN1 KPTN RNF138 KRTAP11-1 SERPINA4 MPEG1 CD44 MADCAM1 C20orf204 TUT4 SNN SLC9D1 PIAS3 EWSR1 SFSWAP PDP1 HERPUD1 SMC4 PPP4R2 MAP3K13 PM20D1 DNMT3L TRMT2A TNRC6A RPP38 BCL6 SOX21 NPAS3 NKRF ATP1B3 B4GALT3 DGKQ NMUR1 PTCHD1 ERP27 DNMT3B REPIN1 ZBTB7A IVNS1ABP AMBN CAPN11 APOBEC3B PLCL1 CD2AP RBM10 SEMA6B KLF12 ZNF43 ZNF468 MAZ POLE2 WDR62 C1QC PPIB FOXC2 SHD ANP32B ACTA2 TFR2 CLNS1A AFDN SLC22A23 NEUROD4 DCAF8 GAS2L1 NPPB RFX2 ZNF184 ATF6B CCDC85A SOS2 GNAI3 ZNF135 ZNF711 GNB5 APC2 ZNF710 DIAPH2 CLIP2 CRYAA LAPTM4A FASTKD2 MAP2K7 SNED1 C1orf162 ZNF417 CPS1 PTPRC BICD2 PARD6B PLEKHG2 RORA NOL11 RCL1 FAT2 CHERP ZZEF1 GYS1 PDE10A ADD2 PMPCB KLK2 RAB40A LPAR6 VTI1B PGAP1 HSD17B14 GRIK5 TCEAL1 LEAP2 BORCS6 RNF31 RICTOR ZNF503 ZNF205 PXN ANO9 USF2 TADA2A CDCA4 LGR4 NFRKB ADRA1B CDR2 SLC25A36 LEMD3 FAM47C USP12 FUT3 CYP2A7 PHKG2 RAB11FIP3 KMT5B WDR18 GALNT1 DNAJA2 GHRHR LTBP2 TSPAN7 WDR35 KRT4 TLE5 ADAM20 DCP1A CILK1 ZFP90 GADD45G DHRS2 RPF1 FSHB MEX3C PIK3C2A CBARP GPBP1L1 UBL3 ARRDC2 ZNF146 ZNF660 MYRIP MYB CABYR GALM KRABD5 ASCL2 CPLANE1 PRKCZ ZNF579 DICER1 WDR3 ITGA8 SMAD4 NPR3 CEP95 DCAF6 ZNF500 ZSCAN18 RANGAP1 DHX57 USP37 FNDC8 HLA-DMB SOX11 PAX5 ALPL CLDN3 TSC2 SEMA3B CASR ZNF112 TRIP10 RSBN1L CHP2 EIF3J ZNF784 SLC19A1 CHRNA3 DLX6 BSDC1 P2RX6 UHMK1 MARK1 PLK3 ARX NR2E3 ISG20 HLA-B REM1 CLIC5 ANKS6 ZNF331 TBC1D13 EMP3 CCL22 C5orf34 TMEM63A FOXL1 TAOK1 CCDC88B TIMM13 ARID4A EPHB4 H2AX HNF4A EIF4EBP2 MTG1 DRP2 POU3F2 NUP98 PNISR ARMCX4 WNT3A INA CD300LB TSNAX TANK GNAS OTP KDELR3 HTR7 PNMA2 PRR15L ENAM JUND ZNF721 STYX SH3YL1 ZFP30 ARHGEF7 KCTD9 ACSM1 KNL1 SLC22A14 GUCA2A PCNX4 NADSYN1 SP7 TMEM176B FGFR4 TLR2 PIGR RC3H1 SPDEF CLIC4

Column: 41419_2023_5788_MOESM3_ESM.txt--Unnamed_99
Caption: on five independent GBM expression datasets for all the human TFs [33] (Supplementary Table **S2**)  Supplementary Table S2
Genes (916): TARDBP TCF3 CEP192 ESRRB ZNF540 YKT6 PTPRF MYBPC3 HEBP1 BRD4 FER HECTD1 DDX47 REST CEP70 ADGRE2 SPEF1 SERPINF2 RBM12B HCK MAPK10 MALSU1 CDHR5 GFPT1 PSMA2 SMC1A HIPK1 PRRC2A SRPK1 PKP3 SLC26A6 HOXC10 IGFBPL1 ELN NAA16 SDK2 NOTCH3 SMAD1 NCAM1 DNPEP ARHGEF1 FOLR3 UBOX5 NKTR LMNB2 DLL1 PLAGL2 RNF135 HAO2 RAB11B TBCCD1 MED1 GIT2 PROX1 PRKAB1 ZNF618 POLA2 SF3A3 EZH2 SLC5A2 ZEB1 ZNF700 GP2 NCKAP5 NPC1L1 POU6F1 BTN3A1 SFTA2 RNASEH2B TIMM29 RPL37A ZC3H14 GPANK1 RBAK RPAP2 SPATA2L HOXA4 IKBIP CPZ CFAP410 BCR NRP2 DNMT1 XKR6 SRRM2 LZTFL1 CACTIN CAMSAP2 ZFP14 AADAC STK38 SOCS4 C1orf105 SEMA6A GRIN2D DGKA SPATS2 LMX1B GJB6 CMA1 SYNGAP1 NECTIN1 ARHGEF15 CRP ZNF782 CENPE NKX2-2 GP9 ZNF134 CYP2C9 DKK1 NUDCD1 MAP3K14 MCM2 CPLX2 ZNF805 ZNF264 KRT74 ADCY5 TIGD2 PRR30 DLGAP4 PLEKHH3 CEP83 CACNA1I PEA15 HLA-DOA RPL3L TREH DIS3 PIP4K2A FAT1 UPF2 GUCA2A INS FLVCR2 GPR150 COL1A2 ZNF783 EMSY NPR1 NTRK1 GBA2 KRT1 VASP TRIM27 FUT3 GPR39 POC1B DHX9 CCN2 KIF2A TGM3 WBP11 TSEN34 PDE5A ARL6IP1 SARM1 FTCD ACTR3B BOD1L1 ZNF189 HSD17B3 ALDOB MVK ZWINT CLDN4 CACUL1 ACAT2 TGFBRAP1 ATCAY MAPK8IP1 UPF3B CBFB PCNA TANC1 ZNF785 C1orf162 CTBP2 PAK4 ZNF148 KLF14 PEX11A CYP4A11 EVI5L CEBPZ ZNF479 GPR161 ZBTB49 ATF6B DBF4 CCR4 NFIC AMN BCL6 TRIM37 GOSR1 MSL1 OSBPL1A YES1 ADAM12 RBPJ ZC3HC1 SALL1 USP47 TOMM22 RSPH4A ASAH2B EMP3 BAHD1 TANGO6 FUT6 MMP11 SERTAD3 DHX57 RANBP10 OR10C1 PCGF2 NDUFS1 MRAP RBP3 HTR3A GNL3 SOX12 DVL3 FOXN2 C1orf94 GPC1 ETAA1 ADH1C APOM SLC5A5 ADISSP FOXL1 RO60 TMCO4 DOK1 CXCR5 LRP6 GPLD1 KIF20A NUDT16L1 MAGIX NUBP1 MRM2 SFSWAP RBM26 ART3 EPHB3 FBXO21 BTBD3 TBC1D24 CELA2A BTNL2 TRIP6 CLEC2D TMPRSS6 DNAJC1 CTSV ARPC1B CACNA1F PNN VDAC3 DROSHA BAZ2A PSME2 FOXN4 PCDHA10 CERK CST1 EVPL PTPRT ERF KAT7 JAK1 ARID5A NUMA1 ANGPT4 HSBP1 GLUD1 NUP160 RBM5 TMEM41A ZNF419 SLC39A3 MTFP1 NAAA DOK6 SLCO4A1 HLTF GRINA PIM1 NUDT9 THNSL1 STATH ZNF786 DCLRE1C CDNF SHLD2 BCAR3 SP4 SPTBN4 DAPK3 AKAP8 GPR135 SYNPR SLC66A3 TNFRSF13C BCL2L11 ZNF500 LPP DCN UEVLD UNC45A ITGA5 HIGD2A CPSF1 MPST GJB3 EIF4H ISG20 LRATD1 TADA2A POLR3A PHC3 TG SAMD9L ZNF432 ZNF143 TTR FSCN3 TSSK2 CDX1 SOX2 LBP ZNF25 FBXL15 NEK9 ANXA1 WNK3 NMI WWP2 EFNA2 SUGCT TTLL3 ZNF302 HNRNPLL TSPOAP1 GRIN2B COL11A2 LIPT1 RBPMS MDGA2 MED12 EIF3L ZNF512B DNAJB5 LNPK EFCC1 KCNH4 ZNF660 ILKAP GPR137C SRSF11 MAPK7 TAF2 CLEC16A SLC2A1 ASIC1 SLC25A33 GALR1 MSH3 PANX1 ANGPTL3 MKRN3 TNIP1 TCIM CEP72 IFT43 LILRB2 MCM7 EVC2 WNT11 ZNF383 NPC2 DHX36 MYO15A ACTL7A LAYN TEC ITGA4 PPP1R18 CHD7 MYPN CHAD FAM3A GDF2 LELP1 ST7 CBX6 CNGB1 AMMECR1L ZNF10 ZNF558 GSK3A CDCA8 TTC28 ZNF282 SRPX LRP10 ADCY1 SNAI1 WLS PAX6 AMBP GCDH PPM1B GJA10 ZNF44 ZNF787 ZCCHC24 RBM4B MTMR1 CAPRIN1 NRAP TERF2IP STIP1 ZNF287 SLC17A2 PTPRS PRPF38A DCAF7 FDX1 FXYD2 RIMS1 AKIRIN2 PDLIM5 PVRIG KLHL32 PSMC3IP APOBEC2 ASB14 IL31 ABCD4 GABRR2 GDPD4 ATP6V0C FAM32A KREMEN2 ODF2L KMT5B TUBGCP5 ZNF43 HOXA1 UBQLN2 SEC23B CEACAM7 SPDEF ACTB FBXL5 RFX1 SLC7A9 HPS1 ZNF444 SNRNP27 IER3IP1 MEF2D HINFP ZBTB38 FUT7 PARPBP GGPS1 SNAP23 TRIM23 PUM2 MRTFA ZFYVE28 HLA-G RUNDC3B S100A16 SOX3 CYP46A1 PRELP UGT3A2 CARD14 PLA2G3 NSFL1C SLU7 TCEAL1 ELAVL3 ZNF37A SBF2 PCSK9 CDC37L1 DNAJB4 RAB22A ZNF140 RBM15 NDE1 ZPBP2 ARF1 SMTNL1 CFTR PHF8 ZBED4 NR1D2 CLTB JMJD1C OR10H3 SYNJ2BP CNOT1 ZNF24 CST8 FLT4 ARFIP2 NUP43 TNFSF9 NAA35 ATF7IP CCDC59 HR FOXC2 MAGOH GLP1R GLMP RSU1 LSP1 MSTN ADGRB1 RHEBL1 HS2ST1 ZKSCAN7 LRPPRC CDC42EP3 NUDT21 ZSCAN9 APC2 TMT1B CCIN NT5DC1 UTS2R PHETA1 SMURF2 IL2RG PDE7A UBA2 PACS1 AKT3 TMX1 IL16 MAPK15 KRT23 CYFIP2 ZNF320 PNPLA5 UBR4 CHAMP1 ZNF76 GAS2L1 ATP8A1 LAMA2 PARS2 PARP14 KRABD4 SEMA4G PTP4A1 GRID2 MRM3 SLC67A1 AXDND1 TOM1L2 DNM1L ZNF565 VIM HDAC6 EPHX1 FRS2 MED19 SCAP PHOX2A AGAP1 MAT1A SNAPC2 IGFALS SOX5 GTSF1L GLYAT SAMD4B KBTBD7 CFL2 CNP EPM2AIP1 UBQLN4 FGF3 MZF1 ADGRG3 FGFR3 BRME1 C19orf18 CEACAM5 CD3E ARPC5 CYCS SCYL2 OPRL1 YOD1 DAPK1 THRA C1orf116 PTOV1 INSIG2 STH RNF44 MCRS1 ACTL8 PSD3 ZFHX3 CHD8 KLHDC1 PGBD1 CNOT8 BCL6B CDK7 DES CSF2 TRAF3IP2 SLC22A1 SPAG8 TXNDC16 C22orf31 PTGES PAX4 BID AVEN CD40LG WDR4 HLA-E FOXE3 EIF2S2 ID1 NHLH1 SLX4IP NKX2-8 FAM8A1 DDX6 CYB561 SPTBN5 OSBPL11 MLXIP EDEM2 DEAF1 BBS10 TSKS VPS26A ZNF426 CDCA5 MRPS22 ANGEL2 PMS1 PSTK CYP1B1 ZNF768 SLC15A2 ZFP90 VIPAS39 AVPR1A PHOX2B PTPN12 NDUFS4 LIN7B FAM50B EGLN1 ZBTB35 RUFY3 NFRKB RAP2B DARS1 TMEM95 BAG6 TP73 NNMT BGN LHB POLR2J ICAM4 AKT2 BPTF CIZ1 CYSLTR1 HHLA1 ZMYND10 DENND1C ZNF599 SNX27 TROAP DMD SDC4 KHDRBS2 BORCS6 PKM JAKMIP1 TRIML2 TMEM135 GRSF1 TRIM44 ECM2 PHF2 AK9 ARSL ZNF418 FEV NEK8 ZNF197 NOM1 SLC24A5 ALCAM LCE3D UCN3 ETV2 DPP4 FCER1A PBX2 GZMM GMPR ZNF519 ALDH7A1 NEIL1 CBX7 TOP2B MAFB THOC2 CRTC1 ZBTB43 NGDN NPAS1 HECTD2 HOXA3 GPHN ECSIT ZNF573 JADE3 MRPS33 SPIN1 CA5B ATP2B3 PGCKA1 CHRNB3 CD200 MYT1L TRH CCL11 PDCD7 GATA1 OASL SNRPD1 PDK3 BRD8 SUPT16H UNC13A DPH5 MED29 LIME1 FAXC SLC22A6 PCDHGA3 SLC27A1 IL3 VSIG2 POU1F1 TYK2 THSD7A AMZ1 SPINT1 KRT12 PHF20L1 ZBTB8A CRCT1 ENTREP1 PEG3 OR4X2 FNBP4 ZNF765 TYRO3 COL4A1 TGFB1 MUC6 CSPG5 ANO1 COL12A1 PLXNC1 ACD INSL3 GINM1 PPIL2 PPP1R3D EGFL8 ZNF442 LGALS1 SOAT2 SNRPD2 SUOX UBALD1 GNA11 OPA3 MISP TRO RAB43 ZNF14 SLC25A24 ADGRA1 RAB18 DNASE1 PWWP2A PCDH7 ADAMTS15 MLKL RCOR2 POLR2L LUM NR2E3 RNASE6 ARHGEF10 SUZ12 CACNG5 MAP4K3 TPR ZNF341 PAQR3 ZNF596 DCUN1D2 LATS2 ADAP2 ETFB ATP13A5 SCRT1 SOX9 SLC22A2 RCBTB2 VAC14 UTP15 ATF5 INTS2 CASR NUP133 SAPCD1 NKRF GNG12 UNC13B ATF7 ARF5 LARS1 P2RX6 BTAF1 NR2C1 ASCL2 ZFY RBP7 SLC39A9 PRDM7 OR5P3 FBRS KDM2B SERPINA7 NOCT RPAP1 SPPL2A RAB27A PPP1R11 STK33 SEMA3F ZNF708 COX6B1 IL1RAPL1 SPMIP2 CLIC3 ZNF684 TBCB ZDHHC22 PSMF1 ZNF610 ZNF200 B3GALT1 CFAP95 KLRD1 GPR17 STX8 GATA2 JRK PLCG1 GLRA3 ZNF738 ZNF446 ARL4A SMCHD1 DLX4 HOXD1 RBM39 DUSP9 ISLR ERO1A WNT6 CADM1 SLC2A5 ST14 SDR9C7 EPHA1 CREB3L4 HSF4 ETNK2 MMP19 TYSND1 GANC DNAJC8 LCT NEK6 PHB2

Column: 41419_2023_5788_MOESM3_ESM.txt--Unnamed_100
Caption: on five independent GBM expression datasets for all the human TFs [33] (Supplementary Table **S2**)  Supplementary Table S2
Genes (894): KCNE3 ATXN2L NIF3L1 HGS ID1 SNRNP35 ULK2 GDF2 ARID2 SYT11 TROAP ZNF684 VWA7 KBTBD2 GFI1B MC1R CSF1 DNAAF2 CALML5 RARB TMEM219 DGLUCY MUC16 MYT1L CPN1 TGIF2 SOX1 GOLGA2 IQGAP2 ABCF2 ZMYM5 SP4 UBXN6 ARL4C RWDD2A SCPEP1 CRH HSF2BP PLA2G2D CCDC66 EPHB4 MED15 SMC5 PDK1 KANK3 ZNF100 BCOR TRPM2 PTPN4 NFATC4 NXPH1 MYB CHEK1 TRPC1 CASC3 EML5 HOXB1 GPX8 PHF14 SPIN3 TRIM22 CRTC1 DPH5 RASSF8 TREH ADCY2 TRIM47 ATP6V1B1 VSIG2 SPATA16 SPMAP2 CHRM1 NDUFS2 CAPN10 CDX4 CLDN7 ORC1 TTLL9 TRIM36 AGBL3 ACOX1 TG GPC4 CNGB1 MAP2K2 PDIA2 TMEM154 CCDC9 SMU1 DFFA TSBP1 REL DMAC2 ANAPC5 FBXW8 PRP4K AURKA HMCN1 ZSCAN10 TAF11 RNF11 ZNF530 ORC6 ANKLE1 UBN2 LAPTM5 LRRC59 CACNA1I MCM3 GRK2 E2F3 HMG20B FGL2 RAB40B PGLYRP2 IL18R1 LRPPRC KDM5B TIGD3 SMARCA5 ZNF197 HDC C17orf58 WDR89 SOX9 TSPAN5 SRRM1 GABARAP UTP14A NMUR1 PIGM CYP1A2 ELP3 SPTA1 FCRL4 MC2R OR2F1 GASK1B SUCLG1 PHEX IL22RA1 CPLX2 PRXL2A PDPN ZBTB20 ZNF875 TGFBRAP1 ENTREP3 ARMCX1 GABPB2 HAND1 TMEM259 ARHGAP31 NCOA2 CCDC134 TBKBP1 PPP1R15A FRMD6 PDE4C PCGF2 PFN2 SUOX ZNF235 PCBP1 PLCB4 KLK10 IL17F UBQLN4 IL17RC TRRAP ZNF644 IL11RA EFEMP2 ZNF433 CTBP2 SFXN2 VCPKMT GSTK1 NAP1L2 FTSJ1 ARR3 CRIPT OTUD6B NFIX MME MAS1L KIF25 NFAM1 TMEM250 CCL19 MARK1 SIN3A HKDC1 CRIM1 GALM SLF2 CST7 KAT5 SEC62 RNF115 PACS1 SNRNP200 SPAG8 EXTL1 FUT6 SIGLEC12 MUSK CRHR2 DNLZ ZYX NUMA1 FLRT2 PTCD3 MCL1 LDLRAD3 GAREM2 RAB28 GPR176 MFN1 EIF4G1 HIPK2 TRIM31 ZNF281 TSC1 CBX7 RCBTB1 MED21 SMARCB1 FUBP1 ADGRA1 HNF4A SPATA3 DPEP2 N4BP3 CDH11 FAM163A PRDM12 GPR55 HLA-G SLC45A2 SLC30A7 ATMIN FZD9 ZHX1 REPS1 FN3K ZNF787 RNF166 DNASE1L2 GLIPR2 PTBP1 FUT1 LRRC39 ATPAF2 NRDC PHF21A FKBP10 DUX1 R3HDM4 TYSND1 FOXB1 CBX4 KRR1 GALR3 DUSP26 ZBTB39 ZSCAN16 ZNF148 CIC CD300C TRAPPC8 MARCKS SGF29 CLEC16A TTI2 FBLN1 FGF23 CD300A FAM8A1 UTP6 CSF2 WAPL PPIP5K1 KRT9 ANAPC7 OR51G1 VPS35 CNR2 ECT2 ANGPTL3 PPP6R1 POLD1 PZP KANSL1 DDX60L ATG9A ZNF25 SSBP2 MAJIN NOL11 ST7 ZDHHC4 HEXB CNTRL CPLX3 PAEP ASB8 FOLR1 SEC16A PLAAT4 TARDBP JDP2 ITGA2B ACRV1 ZNF16 DNAL1 LIMS2 ZNF395 CCT4 ARFIP2 LCT MSN SOX8 GNRH2 DLG3 LRRC4 EN2 CHIA MPL RIOK1 POLD3 APOM DOK6 ABCC10 TLE1 MYL10 SMCHD1 GK2 KCNIP2 WNT6 ZNF202 SMG5 HNRNPA2B1 ZNF710 TMEM178A EPHB2 IL22 PAX5 SYDE1 GATA1 SCRIB OGA JAK3 TLN1 KLF4 PIDD1 URGCP LIN37 RPH3AL CAD PATZ1 TEX29 DHX9 HPN SLC31A1 JOSD2 MIER3 GPATCH11 TFAP4 PLXND1 NKX2-8 SH3BP4 ELF5 CRHR1 LGALS4 PSMB10 BAG6 GPR173 SCRT2 INA GNPDA2 PPP1R15B GOLGA1 ACSBG1 SHCBP1L SSMEM1 EEA1 ZNF595 GIPC1 WDR37 CPSF1 ZNF439 PATE1 MTARC2 ZNF615 DNASE1 PITX3 RCC2 NTS FGFR2 RBM33 GRAMD1C L3MBTL1 CHIT1 OTUD4 CEP76 TMEM204 POGLUT1 THBS4 CCDC61 CIMIP4 GNAI1 PPP2R1A DDX47 GNRHR PLAGL2 PAM DOT1L STON1 ADAM2 BCL11A RFX7 BAZ2A VANGL1 DEPP1 KRT6C LPL APOA4 OR51E2 BUD13 CCNG1 CUL1 SETD9 SCN3A PTX3 ATP12A SSX2 SNX2 NEIL3 ZNF483 ZBTB17 SHE ZNF10 VCAN ITIH2 NCBP1 PRPF38B TRMT61A ZNF226 GCN1 NEK4 NEURL1 CREBBP IFFO1 ZNF384 CARD14 SLC16A14 WDR33 CAV3 GRIA3 PEX13 NTRK1 DNMT1 SSX2IP ZFP28 NNT RBBP6 ZNF506 BCL2L11 WDR53 OR12D2 LOXL1 ERG C3AR1 BCAT1 MAZ VDAC3 KANK1 ZCCHC10 ZNF529 EPO SUPT5H MYO9B ZNF497 ZNF418 H2AP TCERG1 TPSD1 GLDN PRSS21 MROH7 MYH7 ZFP2 ZNF397 KIF1C KRABD5 DGCR2 CNOT4 CALR PODNL1 VARS1 CEP44 TOPORS GPR52 EPS15 LTF GCM1 TMA16 DRAM1 RASGRP4 PDIA5 POLRMT ZNF207 RDH10 MGAT4B GOLM1 APOBEC3F PCMT1 P2RX2 SLC43A3 SOBP PRDM13 ZNF420 RERE CPLX1 ADAM10 ZNF107 GPR161 ZNF234 IL17RE ZBTB6 BTNL3 ERH A4GALT SCG3 NBPF15 SH3GL1 COPB1 LAMA3 YIPF2 KRT1 POLG2 VPS72 TRIB1 UBXN7 CYP3A4 COL5A2 WDR18 ZNF670 PCDHGB3 SLC17A4 RPL18 RAPGEF6 C5orf24 RALA SOX12 ZFP69 GPSM2 LRRC41 CFAP410 CNGA3 PCDH18 OTUD7A CUX2 CALCB CLMP MYO16 TANC2 LECT2 ARPP21 UPF2 AP2A1 RO60 LSM5 ATP5F1D COL4A1 SET DVL3 HOXB9 SCAMP2 EMP2 CUL4B CHRNA4 OPRK1 CACNB1 FOXJ3 KCNH1 DNAAF5 MYOD1 QSOX1 NPHS1 ANKFN1 EPHX1 COL11A2 ZNF496 SRSF12 ZNF528 ATG13 KRT2 BRD3 IQCE ELOVL2 FSCN3 PPP1R2C SLC26A2 PPM1D RNASET2 HCK LAP3 IL25 HGD CBARP SALL2 NKAIN2 EIF2B2 WAC TECTA VIRMA BTBD7 BYSL BDKRB1 KPNA6 FOXS1 KALRN HSPA9 GAB1 ABCG4 ADGRB2 SYCP1 UTP3 MED20 TGIF1 ATE1 SOWAHA RARG INTS12 MIB1 RAD54L2 SLC16A2 SLC25A15 SLC25A41 HTRA4 IL1RAPL1 SP2 FAT1 TCF25 SRC KCTD15 PARP12 E2F7 PKP1 KRT7 SPATS1 FAM13B DOCK11 DCLK2 PCDHA5 TCF12 ZZZ3 STAB2 C3orf18 DUSP11 HPF1 ZC3H4 TULP1 ACTB EIF2AK2 B3GNT2 CCDC198 TCIRG1 ZC2HC1B XKR6 KDR TIMM44 SPP1 SAMD4A FUT7 ELSPBP1 RAB5C ERGIC1 ZNF783 ZSCAN25 CSNK1E METAP2 RASSF7 RPS21 PA2G4 LARS2 KATNBL1 DDX55 DES SLC22A8 RABL6 SFTPB FOXN4 HGF MACF1 NGF ZNF41 CORO1A MICALL1 ZCWPW1 ZNF562 ZNF564 GARIN4 OXT PLS1 PDCD1 TNRC6A PTPRA LRRC37B ZNF184 NAGPA LSM14A HHLA2 CD244 DUSP2 ANKRD53 LHX1 FANCG INSIG2 PIAS4 MCHR1 SH3BP1 ANXA5 ZNF211 CACNA1F PROKR2 HRH1 FXYD2 ZNF334 CTCF DCAF4 PRR30 TSPO2 MPP3 ZNF154 SUCLG2 ZFR JUN EFNA2 AMBP VPS52 EID2B ZNF287 GRIK1 POLR1G GNA11 CETN2 PTPRN2 PARS2 CDKN2C CPSF3 GBX2 IGFBP2 SPPL2A ZEB1 SMAD4 EDC3 NUP43 SHC2 ADGRD2 GNB1L CETN3 GRIK2 PGAM5 NSUN6 TCP10L TSC22D2 PNN UGCG SCAMP5 B4GALT5 PCYT2 ENPP7 CNRIP1 PCNT STOX2 CCDC59 H1-1 UBXN2B AMZ1 HES1 STAT2 MORC3 CELA2A CENPO RAD51AP1 BTNL2 ADGRE1 PIGA LRRFIP1 NFYA FCER1G UBA2 ZNF425 ARPC4 SPATA32 MUC13 GAS1 ZNF264 TOMM40 CCKAR USP13 CTSS FASLG RYK OPTC RETSAT GTF3C3 SMIM43 GALNT1 RCOR2 RPL37A ZNF232 ZNF146 LYLDT1 POP5 GNAQ RPH3A ADAM7 AKTIP ASTN2 IQGAP1 DSCAM STK11IP SNX22 LTB4R MAP2K7 SNRPF PEAK1 SCCPDH PALM FGF8 CENPC PLCH2 EVX1 STAT5B CDH15 ZNF85 RREB1 FREM3 PFDN6 SLC22A15 KRAS MYOM3 RNFT2 IL6R GNAT3 TMEM115 ADGRA3 ZSCAN18 ATP2C1 CDK12 ARIH1 JMJD1C ATAD2B POGZ SPINT2 VWA5B2 POLR2I SRRM2 CDSN MFAP5 HAP1 RHAG NRL GIT1 GNA13 AVPR1B ZKSCAN1 C17orf78 TIGD6 ZDHHC22 PIP4K2B CD6 GSK3B UBTF IL17C ZNF821 LMAN1L ZNF709 PLGRKT GPR153 RABGGTA WNT3A SCARA3 KCNQ5 SCYL3 UBTD1 TAS2R10 NUDT5 LEAP2 ARF5
